Paper: PMC5664130
Gene lists read by software from the paper's tables and supplementary files (Rummagene). Names were converted to human gene symbols, whatever the organism studied; row order is not kept.

Column: genes-08-00280.nxml--Gene
Caption: the patient. In the remaining thirteen cases (92.8%), BCVA ranged from 20/60 to HM (**Table 3**)  Clinical and molecular data of Early Onset Retinitis Pigmentosa patients-CLN3RP2IQCB1AIPL1CEP290TULP1CRB1
Genes (15): AIPL1 CEP290 CLN3 CNGA3 CNGB3 CRB1 GUCY2D IQCB1 NMNAT1 PCYT1A PDE6C RP2 RPGRIP1 SPATA7 TULP1

Column: genes-08-00280.nxml--Mutated_Gene
Genes (7): AIPL1 CEP290 CLN3 CRB1 IQCB1 RP2 TULP1
